Source: Rummagene, which extracts columns of genes from supplementary tables. Genes are given as human symbols even where the study used another organism, and not in the table's order.

Genes (984): SLC50A1, TOM1, SLC61A1, SMTN, PPFIA3, MLF2, ARRDC4, DNAL1, FKBP11, FAM3A, PRPF3, GBF1, NIT1, TGM2, FAM222B, MSRB1, ZNF446, CNPY3, PSENEN, TFPT, STEAP1, FBRS, APMAP, GNA12, CFAP36, ACADVL, PSMC2, LRCH4, FGFRL1, TMED9, DTX2, CTSL, ENTPD4, TNS2, BCL2L1, H2BC5, NKX3-1, CTTN, PPP2R5B, GPR155, BANK1, NPY, CHPF, ACOX1, BTN2A1, RING1, TFG, RAB39B, TMEM242, MRTFA, ACOT4, TMCO1, FAM174A, ZNF827, CNIH2, SERPINA11, C9orf72, RAB18, H4C5, SPATA2, TAF1C, POLI, EXD2, TMEM126B, SPATA17, SEPTIN5, ACOT13, PALMD, PIERCE2, NEK3, LAMTOR5, ZNF440, EXOC8, NQO2, SHOC2, ANKRD13D, SEC14L2, RNF13, SERINC2, CHGA, ZFAND6, B3GAT3, PTPN6, PYGO2, ARHGEF37, ZNF83, MPC1, SIRT6, CYTH2, NAMPT, ZNF850, ACSS2, ANO7, SLC35A1, SKIL, ZNF737, SGSH, MLX, CBX4, PDIA4, ROM1, EML2, SYAP1, SERPINE2, SEC22B, ANKRD23, SLC1A5, FEV, CHCHD5, ZNF786, MON1B, EIF2B4, MSMO1, ABCC11, ELMOD2, FAM110A, CCDC159, EMC7, BICRA, PLEKHG2, TMEM214, TRAFD1, ANXA1, CST3, TBCC, NECTIN2, ZNF300, TRAM1, PCGF3, CDC50A, DNAJC12, COMMD8, TEX14, LACTB, ATP6V0A1, ICA1, RGS4, DLGAP1, C6orf62, CREB5, STIM1, PNKD, C1orf122, KRAS, VPS33B, RAB4A, CFAP57, SMS, SERP1, ENY2, STX4, ARL6IP5, GPRC5C, SLC33A1, TRAPPC14, PLD3, TTC13, KIAA1191, GSR, CABIN1, ZNF69, ABHD13, MAP4K2, LPAR2, RABEP2, APLP2, MFSD11, ZFHX2, CIRBP, DHRS12, ZNF222, ARFIP2, GLRX, SRGAP1, MACIR, COPE, OGDH, PDHB, TNFAIP2, GCC2, UQCR10, SPCS2, NPY2R, TCAF2, MTMR4, BRSK1, PLXNB1, ZNF211, RSRP1, PNRC2, C5orf63, SPAG1, BCAR1, RMC1, SLC45A3, GPR137, RAP2A, MAGEF1, PDRG1, ECI2, NDUFC2, ITSN2, EZR, CENPX, CCDC149, HYLS1, ZNF449, ZNF224, UBXN4, ERP44, CORO6, CPNE9, UBAP1, PPIL2, ZNF793, VAMP1, PHF20L1, RASSF3, NHERF2, JKAMP, CHFR, LRP2BP, LLGL2, PEPD, CAST, PIERCE1, LYN, NAPA, ZFHX3, MAGEH1, PTS, IZUMO4, AIFM2, ACAT2, GOLT1A, IL11RA, CFAP410, OPHN1, CAPN1, RELL2, UQCC5, CYB561, TMED2, SERTAD3, RABL2A, KPTN, NR6A1, ZNF596, ELOVL1, CCDC24, FCHSD1, MARK4, EFEMP2, RAB27A, GOLGA4, CCNYL1, MARCKS, POLD4, REEP3, B4GALNT1, TMC7, TBC1D17, TTC8, GDAP1, CCPG1, OSBPL5, GLUD1, PPP1R12C, DERL2, CEBPA, SULT2B1, SSR3, TCTA, ORMDL3, GOLGB1, COPB2, EMILIN2, PIGG, TSKU, FAM222A, GOLGA2, MICAL1, TMEM80, MPC2, FKBP2, SLC35F6, GPC1, PSEN2, PSMB4, WSB1, PPP1R13L, PLA2G4F, FAM117A, ANKRD42, HERC3, HYOU1, FAM111A, DISP3, TMED3, TMEM179B, SLC52A2, ACOT1, UBE2D1, PTPRN, PRRG2, SH3BP4, HM13, FADS2, RFK, SSH3, VPS25, ZNF75D, CD63, DEF6, DTWD2, ARPC5, DDIT3, MAF, TMEM54, TEAD3, MOB3A, ANO10, DYRK1B, ZNF470, ADPRH, ARMC7, GLB1L3, GPR39, NSFL1C, YWHAZ, PGLYRP2, AP1G2, NDUFB3, TTC39A, PRDM15, SDR39U1, GAA, EPDR1, GOLGA5, MAP3K11, PLPP6, AP3B2, CLCN6, MIEN1, SCARB1, PDZD11, ARF4, PSMD8, YIPF3, SEC24A, DAPK3, ANXA7, PTK6, PTPN18, RNF207, AFTPH, DNAJB9, PSME4, NACC2, BORCS7, YIF1A, ZNF587, PACSIN1, MAP3K9, PDE4DIP, ARFGAP1, RAB2B, DPH3, CFAP96, ERBB3, PSMC6, FBXO2, SPAG7, CYB5R4, SEC31A, TRPM4, FEZ1, CHUK, SSBP3, CYP46A1, CARD14, THRAP3, LAMTOR3, HIC2, RGL3, RABAC1, ZMIZ2, MAGED2, FHIP2B, SLC35B1, PCBP4, GTF3C6, MLXIP, LAMTOR1, MINAR1, TEX264, SLC25A16, RETSAT, SDHC, ST6GALNAC5, SLC30A7, SERTAD1, PIP4K2C, STARD10, CDS1, TNFAIP1, TMED7, DNAJA4, STARD3NL, SLC38A10, RAB1A, MAN2B2, PCDHB3, SLC9A9, RIC3, ZNF260, DCAF6, FHDC1, KCNT1, GOLM2, IFT122, CMTM8, TRAM2, FN3K, SSR2, RTCA, CCDC88B, MRPL41, RNF11, NBPF26, GUCY1A1, CYB561D2, CORO1B, TMEM134, ANAPC13, ATP6V0E2, ELMOD3, VCP, GNE, ZNF880, KCND3, NPC1, ACYP2, ENTPD7, STRADB, CKMT1A, NPLOC4, DHTKD1, IDE, PHYHIPL, COG3, PHYH, TMEM125, RHOU, CCDC86, ZBTB48, PPCS, KCTD21, MLEC, HSBP1L1, TMEM115, GTF3C1, GRHL1, RGS14, DLGAP4, CDC42BPG, LAG3, UBA1, CSGALNACT2, ZNF432, THOC5, FKRP, UGGT1, ILDR1, LAPTM4A, ARSA, IFT70A, MIB2, YKT6, ANKIB1, AMER3, ZG16B, ARMC12, MID1IP1, RPS6KA3, CYP2J2, LIPH, MESD, KDELR2, STAM2, SHROOM1, COTL1, CACFD1, DHCR7, KAZALD1, AP5M1, TMEM185A, TRPT1, ZDHHC11, STX3, NHERF1, SEMA4A, PPP1R21, MOB1B, RHBDD2, TMED5, ZBTB1, LRRC75B, COMMD10, SRPK2, MAD2L2, PPP1R16A, SRRM3, HSH2D, TSPAN1, NXPH4, FBH1, COXFA4, TPRN, TMEM167B, DIP2A, FIG4, CCL2, SLC5A6, DNAJB6, KLHL3, ACTR1A, SYT5, USO1, CRACR2B, REEP5, CRNKL1, CLDN3, PHTF1, RUSC2, DYNLRB1, DNM1, ARMCX5, NBL1, CREB3, SLC39A7, BCL3, NIBAN1, CPLX2, GNAI2, NPC2, SLC26A11, STYK1, PRDM10, SAT1, LTBR, SHISA5, KRT18, TMEM254, MCF2L, AADAT, NOL4L, ZNF226, PFN2, TRIB2, ATXN7L3, TXNDC9, EFHC1, MARCHF3, GNPTG, SYVN1, STIM2, CCDC74B, MICALL2, ATP6V0A2, CCDC157, MAGED1, YIPF1, LMAN2, PRSS27, BMP1, H2BC21, CDK6, FLVCR1, FAM219A, INF2, TMEM175, TMEM198, KLF2, SH2D3A, LDLR, PLGRKT, CFAP69, TMEM268, LRIF1, DNAJB2, INO80C, PIGH, FMNL1, NECAP1, NEMF, SCAMP2, IFT20, TSC22D1, PHF12, RHBDF1, ZNF266, TMEM263, CENATAC, EDEM3, NGLY1, HMGCL, ERBIN, CDH1, PERP, PPP3CC, GLMN, TMEM191B, GADD45G, EME2, SOX6, ARCN1, CLDN12, MEAF6, SPATS2, SFXN5, CYBC1, RPS6KC1, RNF187, DUSP10, ERLEC1, PPME1, NCAPD3, HERC6, RWDD2B, SLC25A44, MYO9B, DISP2, TRIM3, ZNHIT2, PTPN1, SDSL, DNAJB4, SNX25, LIMK2, PYGB, PPP1R15A, CD24, IFT22, CDK17, TMF1, PGBD2, RPS6KA2, BCL2L2, FAM3B, MYL6, FRMD5, TAB2, ZNF513, TSG101, WDR37, SLC22A5, FOXA1, STAP2, ACP2, IGSF8, DNAJB12, MPZL3, DNAJC1, AQP7, CFAP298, RNF25, DOK7, PRAG1, RASGRF1, UBLCP1, IFT27, LDOC1, PNPLA8, CIB1, PASK, SYNJ1, DAD1, PGAP3, SLC49A4, LACTB2, NPTXR, SDCBP, VPS26B, SPRYD7, TMSB4Y, VPS18, SEL1L3, SQSTM1, SMIM29, AKIRIN1, DNAJC30, CCDC126, FZD5, H1-4, ANXA5, FITM2, FPGS, CPM, RCE1, CDC14B, GCLM, SMIM1, MARK2, KLHL20, ORMDL2, ITPKC, SPINT1, PDCD4, MOSPD1, TNFRSF19, TBC1D16, NOSIP, IDNK, FFAR2, DYNLT1, SELENOK, POLB, JUND, CXADR, CIB2, FBXL12, SCAMP4, HEXIM1, OSTF1, PPIC, TGFBR2, RAP2C, SSR4, CCDC163, ANKRD37, GOLGA8A, GALT, DVL3, WBP2, LIG4, SMUG1, PACC1, SLC16A9, WTIP, ERG28, CMTM6, NAT14, ADPGK, CLTCL1, VEZT, TFCP2, MOB2, BRMS1, RRAGA, AP1S2, PALS1, ZFP36, DLX1, VPS9D1, MAPK8IP3, ACP4, IL6R, KLC2, NTNG2, KDELR1, ASRGL1, RAB2A, CLTA, SLC25A42, NUDT19, ABCC10, PEX14, COPB1, TNFAIP8, MTHFR, CSTB, ANXA4, SNX24, VIPR1, IMPDH1, ECHDC1, VANGL2, TADA3, ZSWIM8, XBP1, EDEM1, NSG2, CEP170B, SCG3, CFDP1, SNAPC3, WLS, NR4A1, CLPTM1, GOLGA7B, ZNF117, TMEM33, HEBP2, ZNF230, PHF1, CDC42EP2, DEPP1, VEGFB, UMODL1, ZSCAN29, CC2D1B, CLEC16A, MYADM, MYO5C, LSM14B, INPPL1, ZMAT3, IRGQ, HERC5, CENPC, IDI1, OSBP2, TMEM8B, DPP3, TMEM79, SLC9A1, PIK3CB, CHPF2, UNC119, GBA2, ZNF697, NUDT16L1, SMIM14, COXFA4L2, ZNF320, CPPED1, ZSWIM3, TUT7, KIF5C, HIP1R, CKMT1B, CXXC5, CDK2AP2, MTX2, CAPNS1, SIRT7, OSTM1, KRT8, EXTL2, VPS45, COQ10B, MYO10, CRB3, FAAH, RAB33B, FSTL1, SPG7, ATP6V1D, ETFRF1, SCYL2, YJU2B, PRDX5, TCAF1, ACTB, TMEM86A, MTFR1L, RNFT1, LIN28A, TJP3, RUBCN, C11orf24, PANK3, SNX16, TAF13, SRP19, PHLDB3, PYM1, BRI3, DIO1, TFAP2C, GSTA4, CYFIP1, BAIAP2L1, GGPS1, RARA, ADGRB2, MED8, CDHR2, TM9SF2, NAT9, ASTN2, SLC35C1, STX5, B4GALT1, SLC8A2, DGKA, C1orf210, SOAT1, ABCD1, TSPAN17, PCYT1A, LAMC1, ACTL10, TRAPPC3, PPP2CB, TMEM191C, ZNF701, MICOS10, FICD, PPARD, R3HDM4, DNASE1, BRCC3, OTULINL, SLC3A2, PSMB5, SRD5A1, UBE2Q1, CHRM1, SEC14L5, ZNF585B, RUSC1, EPS8L2, SLC30A5, SDF2L1, ZNF841, ARHGAP27, TMEM121B, RNF10, SRA1, UBTD1, CHMP4B, SEC61G, SMYD2, SPHK2, MAGEL2, CCDC136, EPHX2, TESK1, PJA2, RAB22A, NAAA, SLC38A12, B4GALT4, JAK2, ATP6V0D1, PLEC, GSTZ1, EMC10, STOX2, NINL, SLC26A6, SYTL1, FIZ1, TADA2B, FBXO16, CCDC40, TOR1AIP2, SEC16A, TXNDC17, BLOC1S2, NQO1, JAG1, PIKFYVE, FOXP4, DNAJC25, BICDL2, TMTC3, KLF4, WBP1, ELOVL7, STK40, DHRS1, BMPR1A, TXNDC15, TMEM53, AP3S2, COPA, DMAP1, ARMH1, MTMR9, FAM221A, DYNLL1, COL6A2, HSPA5, KITLG, MBD6, FHIP1B, NKAP, AP4E1, STX16, USP35, C1RL
Column: 41467_2020_20820_MOESM6_ESM.xlsx-Supplementary_Data_3-Unnamed_14
Caption: analyzed the transcriptome changes of the VCaP cells overexpressing SPOP mutants (SPOP-MTs; SPOP-Y87C, -F102C, -F1**3**)  Supplementary Data 3

Genes (982): ILDR1, ITSN2, SEPTIN5, TCTA, BICRA, CST3, SERPINE2, SYNJ1, TUT7, ZNF300, OTULINL, TMEM175, GNPTG, C9orf72, ARFGAP1, JAK2, CEBPA, PALMD, STX16, CCDC86, MFSD11, ANKRD37, IL11RA, DUSP10, HSBP1L1, ZFHX3, DHRS12, SHOC2, CDHR2, CYP2J2, GCC2, TGM2, NPC1, LACTB, TTC39A, BMP1, CDK2AP2, MYO5C, SNX16, TMEM214, KIAA1191, TMEM125, PIK3CB, MARCKS, ANXA5, CLTA, PLEKHG2, YIF1A, CCDC126, CFAP57, LDOC1, DNAJA4, TAF13, VPS25, MED8, VIPR1, PPP1R21, PEPD, MAN2B2, NOL4L, ACTB, GBF1, CLDN12, CMTM8, CMTM6, DNAJC25, CHMP4B, SLC3A2, GUCY1A1, ZNF449, CYTH2, RTCA, PPCS, SYT5, DNAJB12, ZNF224, SPCS2, MTFR1L, AADAT, PYGO2, PTPN18, C6orf62, SCAMP4, TXNDC17, SHISA5, TRAFD1, CD63, GLMN, ZNF75D, ACOT1, CORO6, STX4, RHBDF1, PSMB4, BTN2A1, STX3, OSTM1, SLC61A1, MICALL2, COG3, ADPGK, TRAM1, TMC7, IFT27, DAD1, GOLGA2, ATP6V0E2, AMER3, PDHB, IDI1, TCAF1, SQSTM1, LLGL2, GSR, ACP2, NEK3, AP1S2, COQ10B, ARRDC4, ATP6V0A1, GSTA4, R3HDM4, LRIF1, NPY2R, RAB18, OSBP2, CPM, GBA2, FOXP4, ZNF222, SMIM29, RHBDD2, DYRK1B, SMIM14, WBP1, SLC9A9, DGKA, CCDC136, SRRM3, TMEM268, EPHX2, TESK1, TMED3, TBC1D16, WBP2, NAMPT, ENY2, TRPM4, TMEM191C, PGBD2, INF2, DDIT3, TSPAN1, SULT2B1, INPPL1, CSGALNACT2, USO1, SLC25A42, FFAR2, ANO10, LIMK2, CFAP69, SEC14L2, SLC1A5, DTWD2, ASRGL1, COPA, BICDL2, PPP3CC, RNF11, MAGEF1, GCLM, ORMDL3, CHPF, ZBTB48, RAB2A, IZUMO4, CDK17, TMED5, PSENEN, IDE, RAP2A, GOLGB1, ARMC12, IGSF8, NIBAN1, ARCN1, PNKD, CD24, RGS14, RNFT1, PEX14, TBC1D17, GLUD1, PTPN1, SCARB1, ZNF230, SELENOK, MSMO1, TNS2, TMEM33, NSG2, PIGH, FADS2, RIC3, CHRM1, NUDT16L1, RFK, PYM1, ACAT2, ENTPD7, IFT22, H2BC5, B4GALNT1, CAPN1, NTNG2, PHTF1, ARSA, PNRC2, PPP1R16A, KLF4, BCL2L2, STIM1, DIP2A, TMTC3, CDK6, LRRC75B, EFEMP2, ZNF513, LACTB2, MOB1B, GPR137, CCNYL1, CENATAC, HYOU1, MID1IP1, YWHAZ, DMAP1, TRIM3, NOSIP, MAGED2, FGFRL1, FKRP, PHF12, ARFIP2, GOLGA8A, RAB22A, AP3B2, SRGAP1, ZSWIM3, BCAR1, ACYP2, XBP1, CXADR, USP35, PPFIA3, RUSC1, RETSAT, SLC9A1, GDAP1, NECAP1, KDELR2, SEC22B, PCYT1A, GADD45G, SEL1L3, POLI, SLC35A1, EIF2B4, GNAI2, FAM219A, PSEN2, TFPT, RNF207, SH2D3A, SERP1, EPS8L2, AP1G2, ANKIB1, UBAP1, TRPT1, UBA1, DNAL1, TMEM121B, ACOT13, SPHK2, PLXNB1, CYB561D2, BAIAP2L1, MYO9B, COPB1, SLC38A10, KCNT1, MACIR, TEX14, ABCD1, ARMH1, HYLS1, MAGED1, YIPF3, SPG7, TMEM185A, ZNF737, MAGEL2, VPS9D1, EMC7, RAB27A, ZNF470, CCDC157, UQCR10, SRP19, CPNE9, LAMC1, SMS, IMPDH1, RAB1A, TMEM80, ZNF211, SNX24, GLRX, SPATS2, LDLR, LIPH, SLC35F6, SSR4, DLGAP1, KCTD21, MAP4K2, HM13, TNFAIP1, LAMTOR3, PTPRN, SH3BP4, RARA, OSBPL5, PSMD8, SLC45A3, ELMOD3, DHRS1, NQO1, RELL2, DTX2, NHERF1, DPH3, SMYD2, ZFP36, PLD3, DISP2, TNFAIP2, ERLEC1, SOX6, NXPH4, MTMR9, TMEM79, TAF1C, SLC30A5, FBH1, SDR39U1, ABHD13, JAG1, REEP5, ARMC7, PACSIN1, TOR1AIP2, HSPA5, ERBIN, ATP6V0D1, RING1, COPE, DLX1, KLC2, ARHGEF37, SCYL2, GTF3C1, PPME1, DPP3, ACOX1, PRDM15, SYAP1, JKAMP, CDC50A, PDZD11, ZNF226, TSKU, SLC25A44, ANXA1, REEP3, OGDH, MICOS10, LAMTOR5, CDC42EP2, VPS18, COXFA4L2, NHERF2, LSM14B, COMMD8, HEBP2, NDUFB3, ZDHHC11, STAP2, TADA2B, GNA12, PIERCE2, DVL3, ZMAT3, PDCD4, DNAJB9, AKIRIN1, KCND3, TRAPPC14, SIRT6, SLC38A12, SEC24A, SFXN5, MPC1, PPIL2, PDRG1, PLPP6, MRPL41, FSTL1, DNAJB2, ZNF266, NCAPD3, HERC6, NQO2, DNAJB6, TNFAIP8, ANKRD23, GLB1L3, ARHGAP27, NAT9, NR4A1, EDEM1, SEC61G, RPS6KC1, NPY, VAMP1, PALS1, MYL6, HSH2D, PIP4K2C, SLC26A6, SOAT1, FAM221A, MARK2, VPS33B, AP3S2, FIG4, PLGRKT, RABAC1, WDR37, HIP1R, C5orf63, ZNF880, AQP7, EMILIN2, ZNF320, SCAMP2, ZG16B, CENPX, PIGG, ROM1, CCDC24, ATP6V0A2, ZNF793, MARCHF3, COMMD10, CC2D1B, MLF2, NEMF, PDE4DIP, RUSC2, STIM2, EZR, SHROOM1, TMEM191B, TMEM86A, BRI3, TMEM8B, PTK6, FHDC1, DYNLL1, UQCC5, CDC14B, SAT1, FBRS, MPZL3, GOLGA4, CHCHD5, STX5, SRPK2, STARD3NL, FHIP2B, SPRYD7, ANKRD42, DHCR7, ACP4, LAMTOR1, RNF13, RGL3, ZFHX2, PGAP3, HMGCL, EDEM3, ARF4, UBXN4, LYN, PRRG2, UMODL1, GALT, RNF25, ERG28, RWDD2B, PSMC6, SPATA17, FEV, CNIH2, YIPF1, DAPK3, ATP6V1D, CCDC159, SERTAD3, SDF2L1, MOSPD1, SPAG7, CLTCL1, CXXC5, ITPKC, DCAF6, GRHL1, OPHN1, SDCBP, TTC13, MYADM, ZNF827, ATXN7L3, NECTIN2, SLC30A7, CFAP410, IRGQ, PASK, CENPC, PPARD, MSRB1, DNAJB4, EPDR1, TMEM126B, PPIC, NAT14, FMNL1, SEMA4A, PIKFYVE, CHUK, ECHDC1, UNC119, NKX3-1, MIEN1, TMEM254, ANAPC13, C11orf24, ARMCX5, CHPF2, ADPRH, MAF, MOB2, FBXO16, DHTKD1, BORCS7, FPGS, VEGFB, FRMD5, MAPK8IP3, TMEM54, CYP46A1, PTPN6, COTL1, CORO1B, PFN2, CCDC40, HEXIM1, CDS1, STYK1, GOLT1A, SNX25, MRTFA, RPS6KA2, FAM117A, FBXO2, RAB2B, TEAD3, CREB5, SYVN1, FAM3A, C1RL, TBCC, ZNHIT2, RAP2C, NSFL1C, TSPAN17, CYB5R4, STRADB, SNAPC3, EML2, LRCH4, SEC14L5, TOM1, BANK1, RRAGA, PPP1R13L, DNAJC12, MTHFR, FAM222A, GSTZ1, FAM111A, DOK7, CDC42BPG, CKMT1A, TMED2, LIG4, C1orf210, KRT8, TAB2, FIZ1, CHFR, KPTN, PSMB5, ZNF701, NACC2, SLC16A9, EXD2, TTC8, VPS26B, KITLG, NAPA, ZNF440, TMEM242, PPP1R15A, ST6GALNAC5, SSH3, ZSCAN29, KAZALD1, MINAR1, PLEC, OSTF1, GOLGA7B, SPATA2, C1orf122, WTIP, MPC2, IFT122, SLC22A5, ELMOD2, SERPINA11, AFTPH, CIRBP, LAPTM4A, CLEC16A, ZBTB1, PRDX5, TMF1, H1-4, SGSH, FN3K, PANK3, CIB2, KRT18, ARL6IP5, NIT1, RMC1, HIC2, TMEM53, TEX264, PACC1, TJP3, CACFD1, SERINC2, SLC33A1, ANXA7, PRAG1, TMED7, TMEM179B, CBX4, NBPF26, CFAP298, ZNF841, RAB4A, FKBP2, DISP3, PHF20L1, MIB2, CARD14, B4GALT1, CTSL, EMC10, ADGRB2, FAM3B, PDIA4, FAM174A, CAPNS1, ZNF587, TSC22D1, TMED9, RNF187, DNAJC30, PCBP4, TSG101, STOX2, DNAJC1, FOXA1, CHGA, SLC49A4, FAM110A, RABEP2, ECI2, BRSK1, BCL3, B4GALT4, SEC31A, RSRP1, PSMC2, EXTL2, NPC2, ACSS2, FAM222B, TFG, COL6A2, PCDHB3, KLF2, PHLDB3, CYB561, SYTL1, ZNF596, SSR2, STARD10, LRP2BP, AP5M1, VPS45, SDSL, MESD, SLC35B1, PPP1R12C, TRIB2, IL6R, NINL, CEP170B, ZSWIM8, AP4E1, WSB1, SMTN, MTMR4, LMAN2, MLX, CCPG1, MON1B, CNPY3, DIO1, EXOC8, DEPP1, PRPF3, DNM1, KRAS, KLHL3, SKIL, GPR39, MOB3A, SLC35C1, ACOT4, GOLGA5, KIF5C, DERL2, CLDN3, TMSB4Y, STK40, CRNKL1, FICD, GPRC5C, PHF1, MAGEH1, RHOU, CFDP1, TGFBR2, GPC1, ACADVL, SLC8A2, ARPC5, COPB2, CABIN1, PERP, ELOVL7, CFAP36, UGGT1, LIN28A, TMEM115, POLB, SERTAD1, CPLX2, ZNF850, FHIP1B, ZNF585B, TNFRSF19, CIB1, ASTN2, MTX2, CCDC163, BMPR1A, TRAM2, ICA1, ABCC11, MLXIP, B3GAT3, RAB39B, THOC5, SSBP3, GNE, UBTD1, FAAH, MAP3K9, TMEM167B, ZNF69, MYO10, SMIM1, VCP, VEZT, EFHC1, DNASE1, CRB3, TRAPPC3, DYNLT1, SRD5A1, CCDC149, FZD5, SLC39A7, SLC5A6, RASGRF1, FKBP11, PYGB, MICAL1, NPLOC4, DLGAP4, JUND, ELOVL1, SSR3, CTTN, IFT20, ABCC10, TXNDC9, ZNF260, BRMS1, PGLYRP2, HERC3, TXNDC15, MAP3K11, RNF10, CPPED1, PCGF3, TMCO1, ZNF697, PIERCE1, GAA, ETFRF1, NKAP, PJA2, ANXA4, PNPLA8, ERBB3, PRDM10, PLA2G4F, SMUG1, UBE2Q1, RGS4, PRSS27, PHYH, RPS6KA3, RASSF3, CSTB, DEF6, TADA3, TFAP2C, BLOC1S2, CLPTM1, LAG3, UBLCP1, KDELR1, MCF2L, FEZ1, CYFIP1, SLC26A11, WLS, MEAF6, H4C5, ZNF786, ZMIZ2, TPRN, H2BC21, GGPS1, SLC50A1, SPINT1, CCL2, INO80C, APMAP, MBD6, SLC25A16, SEC16A, FLVCR1, VANGL2, CCDC88B, YJU2B, TMEM198, RUBCN, TMEM263, CFAP96, PTS, ACTR1A, BRCC3, GOLM2, ANO7, YKT6, AIFM2, CCDC74B, SPAG1, ZNF83, ENTPD4, EME2, GPR155, CDH1, PHYHIPL, ZFAND6, RCE1, MAD2L2, FBXL12, BCL2L1, IFT70A, NR6A1, CLCN6, CYBC1, SCG3, DYNLRB1, ANKRD13D, PSME4, SDHC, GOLGA8B, NDUFC2, THRAP3, UBE2D1, ORMDL2, FCHSD1, PPP2CB, CRACR2B, STEAP1, NAAA, APLP2, LTBR, ZNF432, HERC5, SRA1, POLD4, MLEC, TCAF2, LPAR2, NPTXR, RABL2A, SIRT7, TMEM134, CAST, KLHL20, CKMT1B, ERP44, GTF3C6, IDNK, NUDT19, FITM2, MARK4, COXFA4, TFCP2, RAB33B, PPP2R5B, TM9SF2, NGLY1, ZNF446, STAM2, SLC52A2, CREB3
Column: 41467_2020_20820_MOESM6_ESM.xlsx-Supplementary_Data_3-Unnamed_16
Caption: analyzed the transcriptome changes of the VCaP cells overexpressing SPOP mutants (SPOP-MTs; SPOP-Y87C, -F102C, -F1**3**)  Supplementary Data 3

Genes (101): EGF, CLGN, SMPDL3B, ABCC1, SPOCK1, KCNK1, DHDH, IFI44, CST2, PRXL2A, CACNB4, AFMID, SAP30, MOV10, COL4A5, AMACR, HID1, MAPRE3, ST3GAL6, CORO2A, DNAJC10, GRHL3, YOD1, ODAM, CLDND1, CCAR1, ACSM1, ZNF525, RGS19, KDM4B, RARB, MFGE8, RHOC, RRAGD, MYO7B, DYRK4, TOP6BL, MVK, PRDX6, PSMA4, CHPT1, GLO1, ANAPC16, RNF103, CMC2, GPRC5B, NPNT, PIAS3, SNRPN, CWH43, CIART, SEC24D, SC5D, MAP2K4, MPV17L2, KLK3, SMIM24, EID2, MYO1E, SLC66A2, NHSL3, TMEM63B, GALNT12, CMAS, PRPS1, ARHGAP18, SLC15A2, DYNC2I1, KCTD9, EWSR1, LYPLAL1, UCHL1, PLA2G5, MAD1L1, REEP4, MBOAT2, BMPR1B, PPARG, STRN3, RASL10A, SUCO, DIPK1A, SRSF12, TRA2A, GPT2, FA2H, CALR, MME, FNDC3B, PGC, COPRS, NUMB, TXNDC11, ALDH1A1, ARF1, SLC29A4, RAB31, ATG10, PDZRN3, POU2F2, PSMD1
Column: 41467_2020_20820_MOESM6_ESM.xlsx-Supplementary_Data_3-Unnamed_20; 41467_2020_20820_MOESM6_ESM.xlsx-Supplementary_Data_3-Unnamed_22
Caption: analyzed the transcriptome changes of the VCaP cells overexpressing SPOP mutants (SPOP-MTs; SPOP-Y87C, -F102C, -F1**3**)  Supplementary Data 3

Genes (127): CYBB, MAOA, GAB1, SMG1, PUM1, KLHL15, EPHA4, SLC19A2, ARHGAP5, C5, SLC36A4, PKNOX1, REPS2, SLC17A4, DOCK9, PNMA3, GRAMD4, EML5, SLC7A2, PRSS23, UTP20, LSAMP, CDC42BPB, BMX, FERMT1, FREM2, ADORA1, AGTPBP1, USP54, ASB13, MTURN, VWA5B1, TRPM7, TTC7B, SUPV3L1, SYT14, EVC, CUBN, AMZ2, PTPRU, PKNOX2, SHE, REL, NHLH2, BCAS3, RNF224, TFF1, ZNF385B, DSE, TBC1D32, CDH10, AKT3, SFMBT2, IKZF2, LRIG3, ETNK2, SLITRK6, RCL1, CASK, SENP6, CAMSAP1, CDK18, PAPOLG, RALGAPA1, MSANTD4, TFDP2, RGS7, BBS9, IRF6, ANKFY1, SYTL5, GRIN3A, AKAP6, PRKD1, ARHGAP29, UBN1, TNC, FNIP2, BPTF, UGT2B17, CPNE4, PBX1, NET1, PRICKLE1, TARBP1, ROBO1, CNKSR3, COL16A1, TET2, BZW2, PTPRE, MT1E, PALM2AKAP2, MED13, LTBP1, SETBP1, LRP5, RIPOR3, DSP, CLDN11, KAT6B, LDLRAD2, DGLUCY, BLTP1, ATF7IP, LRPPRC, MYH10, ATP6V1C1, ADGRA3, RIOX2, ADGRV1, KCNJ3, ADGRF5, VPS35L, ASPH, SKIC3, ABCA12, LHX4, MRTFB, NSG1, CHD3, SLC22A10, CFAP70, CNOT1, CCNG1, CERS2, TBL1X
Column: 41467_2020_20820_MOESM6_ESM.xlsx-Supplementary_Data_3-Unnamed_26; 41467_2020_20820_MOESM6_ESM.xlsx-Supplementary_Data_3-Unnamed_28
Caption: analyzed the transcriptome changes of the VCaP cells overexpressing SPOP mutants (SPOP-MTs; SPOP-Y87C, -F102C, -F1**3**)  Supplementary Data 3

Paper: PMC7854732 (part 4 of 4)
